Source: Rummagene, which extracts columns of genes from supplementary tables. Genes are given as human symbols even where the study used another organism, and not in the table's order.

Genes (18): H2BC13 H1-0 H2BC12 H3-4 H2BC18 H2AC20 H3C1 H2BC21 H2BC9 H2BC11 H3C15 H2BC5 H1-4 H2BC3 H2BC14 H3-5 H2BC12L H2BC17
Column: TOX-36-291.nxml--Gene
Caption: Label‐free proteomics was used to determine the expression of histone subtypes in **1**  Histone expression level analyzed by proteomicsH1FVHIST1H1EHIST2H2ACH2BFSHIST1H2BBHIST1H2BCHIST1H2BDHIST1H2BHHIST1H2BJHIST1H2BKHIST1H2BLHIST1H2BMHIST1H2BOHIST2H2BEHIST2H2BFHIST1H3AHIST3H3HIST2H3AH3F3C

Paper: PMC7894510
